Paper: PMC11744888
Gene lists read by software from the paper's tables and supplementary files (Rummagene). Names were converted to human gene symbols, whatever the organism studied; row order is not kept.

Column: 12864_2025_11222_MOESM2_ESM.xlsx-Supplemental_Table_1-Ortholog
Genes (207): ABCG2 HMCN2 DNM1L TMEM50B GIMAP5 MTMR3 KCTD1 SHMT2 NMRAL1 SDR42E1 AGAP1 VPS26C TRPM7 PPFIA4 GABRA2 SPRED2 AHSG SF3B3 NCS1 TATDN2 SHROOM4 NFIL3 FBXO21 RD3 SLC26A9 AHCYL1 ZC3H13 ADGRG7 STAT4 ZBTB4 TMEM63B EEF1D RAB27A OTOR TMCO1 NODAL GMPPA TRRAP TEAD1 CLEC5A KDM8 APP KLHDC2 HYAL4 FGF10 PODN IL12RB1 SASH1 PFN1 MORN1 CUBN MYO10 PSMG1 MYRF PARL HIP1 NAB2 SIK3 KNSTRN ASPA NSUN2 SKIC2 PEX6 HSF4 PDE4DIP TMEM165 MTHFD2 SLC25A28 AURKA ABI2 THAP1 PLD4 FEM1C RAD54L FKBP5 ID3 CRTC3 SPN ESYT1 GIPR IQCB1 LTN1 ANKRD35 SLC30A7 SPNS2 GLYCTK ELK4 COG7 EFNA4 ASXL1 SLC5A5 CEACAM16 PAH SPRY4 CELSR1 ATP8B1 TNFRSF11B CCR3 KLF12 BRI3 NADSYN1 FAM20A FBN2 AQP11 CIDEA PEPD SLC30A6 HBS1L LRRFIP1 FOXO3 VPS13C TIAM1 PCDH18 SLC17A2 PTMA PIGH TCF7L1 KLHL5 DDX21 BARX2 ELMO3 KIFC3 SPTLC1 COQ6 RAB19 SDC1 PMPCB FGF20 CHMP3 ZFP90 BLTP2 BEST2 RAB36 ADIPOR1 FSAF1 UBAC1 RIC8B PUF60 CLDND2 BMP4 TRPC3 SLBP PEX3 DHX40 THPO TRIM2 DSG1 PAX6 ZDHHC23 CAMSAP3 PLEKHA5 ZZZ3 CLIC5 PITX2 MCUR1 MYO5A FRMD3 C8orf58 CHSY1 BACE2 DUSP11 GPC4 FAM131A FBXL18 HSPB6 MAPKAP1 BNC2 SMARCB1 SLC35D1 FOXE3 PITX1 LMNA TMEM108 ZMAT5 ACSL5 PAPSS2 PCSK6 SLC1A1 PPAT TFAP2B KAT14 ADGRF4 LAMA4 C11orf68 DSG2 NFKB1 FANCF METTL5 DBN1 EHMT1 ZBTB16 CCDC178 ASCC1 PRDM4 LPCAT2 RNF168 UBE3B COG6 DSC2 PIGQ U2AF1 ITPR3 IRX3 HRH4 ZC3H14 DAP ANPEP

Column: 12864_2025_11222_MOESM2_ESM.xlsx-Supplemental_Table_2-Gene; 12864_2025_11222_MOESM2_ESM.xlsx-Supplemental_Table_3-Unnamed_5; 12864_2025_11222_MOESM2_ESM.xlsx-Supplemental_Table_3-Unnamed_6
Genes (47): TGFBI FOXE3 KRT12 PAX6 LUM COL5A1 COL17A1 MCOLN1 AGBL1 LCAT GSN GRHL2 VSX1 GJA8 UBIAD1 MAF KRT3 EPYC PIKFYVE KERA CYP1B1 CTNS ZNF469 FGFR2 PRDX3 ELP1 COL8A2 CHRDL1 TCF4 LOXHD1 ZEB1 COL8A1 CHST6 PPP3CA SOD1 TACSTD2 LTBP2 PRDM5 PITX2 FOXC1 ABCA1 DCN SLC4A11 NLRP3 OVOL2 CYP4V2 DOCK9

Column: 12864_2025_11222_MOESM2_ESM.xlsx-Supplemental_Table_3-Unnamed_1
Genes (206): ZFP90 HIP1 NSUN2 SPN AHCYL1 MTHFD2 PAX6 KLF12 PAH BMP4 NODAL PEX3 PIGQ AHSG FBXL18 DNM1L BNC2 HYAL4 PODN ZBTB16 NCS1 SKIC2 COG6 PFN1 ZBTB4 HMCN2 PLEKHA5 SHMT2 GIMAP5 NFKB1 TRIM2 DSC2 SLC35D1 FEM1C CLEC5A CEACAM16 MYO5A ASCC1 MYO10 SETD6 SLC5A5 CIDEA EFNA4 ASPA PRDM4 FOXO3 TMEM63B RIC8B SHROOM4 PIGH DDX21 BARX2 TMCO1 PITX1 ANPEP ITPR3 CLDND2 KIFC3 FBN2 ADGRF4 PUF60 ANKRD35 SMARCB1 THAP1 MAPKAP1 PCSK6 PAPSS2 IL12RB1 DAP MCUR1 LPCAT2 SPNS2 ID3 HRH4 ZMAT5 SASH1 PTMA CHMP3 ABI2 KLHL5 ABCG2 CRTC3 FAM131A BACE2 COG7 BLTP2 PSMG1 DBN1 BEST2 CCDC178 ZC3H13 RAB36 METTL5 PEPD CAMSAP3 KNSTRN TMEM108 GMPPA AQP11 ESYT1 DUSP11 SLC1A1 SLBP GABRA2 PPFIA4 ELK4 DSG2 TNFRSF11B DSG1 FGF10 ZZZ3 SLC17A2 SLC30A7 APP SLC30A6 EHMT1 COQ6 RAB19 KAT14 FBXO21 SPRED2 ELMO3 FRMD3 CUBN NMRAL1 AGAP1 CLIC5 KDM8 MYRF KLHDC2 OTOR PITX2 PPAT IQCB1 ATP8B1 KCTD1 IFI27L2 VPS26C NAB2 TRPC3 PMPCB RD3 PARL EEF1D TATDN2 FANCF SPRY4 DHX40 HBS1L FAM20A MORN1 LRRFIP1 GIPR TFAP2B ASXL1 SPTLC1 THPO FKBP5 GPC4 ADIPOR1 LAMA4 HSPB6 HSF4 LTN1 PDE4DIP SDR42E1 VPS13C RAB27A TIAM1 CCR3 ZDHHC23 TCF7L1 BRI3 CELSR1 IRX3 UBE3B AURKA NADSYN1 RNF168 ACSL5 SLC25A28 TMEM165 SIK3 FOXE3 RAD54L TEAD1 NFIL3 PLD4 UBAC1 FGF20 ADGRG7 CHSY1 SLC26A9 PEX6 STAT4 SF3B3 TRRAP LMNA U2AF1 TRPM7 SDC1 PCDH18 GLYCTK ZC3H14 TMEM50B MTMR3

Column: 12864_2025_11222_MOESM2_ESM.xlsx-Supplemental_Table_3-Unnamed_2
Genes (205): ASPA MYO5A ZFP90 IL12RB1 CHSY1 SIK3 SPN FKBP5 SLC1A1 KLHDC2 PPFIA4 IQCB1 SHROOM4 PDE4DIP NMRAL1 PEX6 CELSR1 ZBTB16 ZBTB4 GPC4 EHMT1 VPS26C PUF60 FGF20 RAB36 ZC3H13 ADGRG7 IFI27L2 KNSTRN MYO10 ESYT1 TMEM63B PTMA SASH1 ANKRD35 KAT14 NSUN2 SDR42E1 HSF4 KLF12 CRTC3 TMEM165 MCUR1 LRRFIP1 GABRA2 ID3 EEF1D FRMD3 MAPKAP1 THPO DHX40 KCTD1 RAB19 NAB2 C11orf68 PODN DSG2 PFN1 ADGRF4 HYAL4 PMPCB CAMSAP3 FAM131A DBN1 GIPR FOXE3 ZC3H14 RNF168 PPAT BNC2 MORN1 HMCN2 DNM1L PLD4 CLEC5A GLYCTK SLC25A28 VPS13C COG7 PEX3 U2AF1 ITPR3 ELMO3 BACE2 DUSP11 CHMP3 COQ6 NODAL GMPPA TMEM50B KLHL5 PAPSS2 NFKB1 FBXL18 CLDND2 ASXL1 PCSK6 SPTLC1 PSMG1 SPRED2 UBAC1 SLC30A6 SF3B3 LMNA DSG1 LAMA4 FBXO21 SLC17A2 PRDM4 SLC30A7 HRH4 RAD54L HSPB6 KDM8 FOXO3 UBE3B CCDC178 ELK4 TRIM2 SDC1 ZMAT5 RIC8B TMCO1 HBS1L APP SETD6 TRPC3 PITX1 FBN2 STAT4 AURKA SPNS2 AHCYL1 AHSG DAP HIP1 FANCF PAH CUBN TRPM7 LTN1 PARL TFAP2B SLC35D1 PEPD MYRF BRI3 SLBP RAB27A METTL5 NCS1 TRRAP ATP8B1 ABI2 TMEM108 MTHFD2 PLEKHA5 PITX2 ABCG2 FEM1C FGF10 TNFRSF11B CEACAM16 ANPEP ZDHHC23 RD3 BARX2 CIDEA SPRY4 ASCC1 ZZZ3 KIFC3 TATDN2 TIAM1 IRX3 SLC26A9 BEST2 NFIL3 NADSYN1 CLIC5 SHMT2 BLTP2 SMARCB1 EFNA4 ADIPOR1 PIGQ TCF7L1 PCDH18 THAP1 OTOR DDX21 PAX6 ACSL5 SLC5A5 FAM20A BMP4 PIGH SKIC2 AQP11 AGAP1 MTMR3 DSC2 TEAD1 COG6 CCR3

Column: 12864_2025_11222_MOESM2_ESM.xlsx-Supplemental_Table_3-Established_Genes
Genes (46): KRT3 PRDM5 TGFBI LUM SLC4A11 CYP1B1 PIKFYVE COL5A1 DCN ZEB1 COL17A1 EPYC ABCA1 TACSTD2 CHRDL1 CYP4V2 PPP3CA CHST6 VSX1 CTNS GRHL2 UBIAD1 ELP1 PITX2 LTBP2 FOXC1 ZNF469 PAX6 OVOL2 KERA TCF4 FOXE3 COL8A2 MAF DOCK9 GJA8 LOXHD1 SOD1 KRT12 PRDX3 NLRP3 LCAT COL8A1 GSN FGFR2 MCOLN1
